Paper: PMC4196641
Gene lists read by software from the paper's tables and supplementary files (Rummagene). Names were converted to human gene symbols, whatever the organism studied; row order is not kept.

Column: coneu-26-381.nxml--Molecule
Caption: demonstrated, defects in two main organelles can cause Parkinson's disease, PPS or LSD: mitochondria [127▪▪,1**4**]  Molecules that genetic studies have implicated in the pathogenesis of pallidopyramidal syndromes, Parkinson's disease and Lysosomal storage disordersParkinPINK1C19orf12iPLA2 betaATP13A2GlucocerebrosidasePANK2WDR45VPS35LRRK2α-synuclein
Genes (7): ATP13A2, C19orf12, PANK2, WDR45, LRRK2, VPS35, PINK1
